Paper: PMC7855383
Gene lists read by software from the paper's tables and supplementary files (Rummagene). Names were converted to human gene symbols, whatever the organism studied; row order is not kept.

Column: v1.xml-Table_2-Target_Genea
Genes (16): NRN1, TBL1XR1, B4GALT2, FOXJ2, PABPN1, MPP2, PPP1R11, NECTIN1, CPSF2, ABR, PDGFRA, NKIRAS2, PPP2R3A, RANBP10, DIXDC1, CNTN2
